Paper: PMC13801592
Source: Rummagene, which extracts columns of genes from supplementary tables. Genes are given as human symbols even where the study used another organism, and not in the table's order.

Column: v1.xml-Table_3-Gene; v1.xml-Table_4-Gene; v1.xml-Table_5-Gene; v1.xml-Table_1-Gene
Genes (7): NOX4, HMOX1, CAT, SOD2, NOS3, NOS2, NOS1
